Paper: PMC8011568
Source: Rummagene, which extracts columns of genes from supplementary tables. Genes are given as human symbols even where the study used another organism, and not in the table's order.

Column: fphys-12-609770.nxml--Gene_symbol; fphys-12-609770.nxml--Gene
Caption: HADHB significantly down-regulated, while MINPP1, PYGL, AGPAT4, ENTPD1, CA12, and CA9 significantly up-regulated in **Table 2**  The magnitude and significance of nine key genesPIP5K1BMINPP1PYGLAGPAT4ENTPD1NAGKHADHBCA12CA9
Genes (9): PYGL, PIP5K1B, ENTPD1, NAGK, CA12, HADHB, MINPP1, AGPAT4, CA9
